Paper: PMC4673929
Source: Rummagene, which extracts columns of genes from supplementary tables. Genes are given as human symbols even where the study used another organism, and not in the table's order.

Column: ijpr-14-1015.nxml--Unnamed_4; ijpr-14-1015.nxml--Unnamed_0
Caption: fitted to power law (14). Subsequently, the power (n) was calculated and recorded in **Table 4**  Flow behavior index (n) and yield point (M) for all formulations and a commercial preparationF1F2F3F4F5F6F7F8F9F10F11F12F13F14F15F16F17Fx
Genes (10): F5 F7 F12 F2 F8 F10 F3 F9 F11 ATP5PF
